Source: Rummagene, which extracts columns of genes from supplementary tables. Genes are given as human symbols even where the study used another organism, and not in the table's order.

Genes (12): MARCHF3, NLRP11, SORL1, LGR5, ABCG1, ADORA2B, HDAC7, SNX7, CACNA1D, FNBP1, LRRC3B, SEMA3E
Column: pone.0004211.s004.doc-0-Gene_name
Caption: of 15 common integration sites (CISs, as defined by Suzuki et al [14], Supplemental **Table S4**)  (0.04 MB DOC)  Click here for additional data file

Paper: PMC2615408
